Gene lists read by software from the paper's tables and supplementary files (Rummagene). Names were converted to human gene symbols, whatever the organism studied; row order is not kept.

Genes (12): SLC2A12, SLC2A11, SLC2A4, SLC2A7, SLC2A3, SLC5A2, SLC5A11, SLC2A2, SLC5A10, SLC5A9, SLC5A4, SLC2A14
Column: nutrients-16-02363.nxml-Table_1-Classification

Paper: PMC11279700
